Paper: PMC13621471 (part 6 of 6)
Gene lists read by software from the paper's tables and supplementary files (Rummagene). Names were converted to human gene symbols, whatever the organism studied; row order is not kept.

Column: 12864_2026_13146_MOESM10_ESM.xlsx-Inf_mild_high-Gene_Name; 12864_2026_13146_MOESM10_ESM.xlsx-Inf_mild_high-Symbol
Genes (1037): ABCC3, ABHD18, ABI3, ACADS, ACAP2, ACAT2, ACD, ACOD1, ACOT8, ACP2, ACSL1, ACTN2, ACVR1B, ADA2, ADAMTSL4, ADCY5, ADGRA3, ADM, ADNP, AGPAT1, AGPAT5, AIRIM, AKAP13, AKIRIN1, AKIRIN2, AKR1A1, AKT3, AMMECR1, AMPD2, AMPD3, ANKRD26, ANKRD37, ANLN, AOAH, AP2B1, APOL3, APPL2, ARF4, ARFGAP1, ARGLU1, ARHGAP9, ARHGEF2, ARHGEF6, ARID2, ARID4B, ARID5B, ARL11, ARL13B, ARL4A, ARL5B, ARPC1B, ARRDC3, ARRDC4, ARSG, ARX, ASIP, ATF1, ATF4, ATG101, ATG12, ATG3, ATG5, ATP2A3, ATP6V0A1, ATP6V0D1, ATP6V1A, ATP6V1C1, ATP6V1G1, ATP7A, ATXN2L, AZI2, AZIN1, B3GLCT, B3GNT3, B3GNT5, BAIAP2, BATF2, BAZ1A, BCAT2, BCL10, BCL2A1, BCL3, BCL6, BCL7B, BCLAF1, BHLHE40, BHLHE41, BICRAL, BIRC2, BIRC3, BMP2K, BNIP1, BRD2, BRD4, BRD8, BTBD9, BTG1, BTG2, BYSL, C1orf198, C1orf52, C2CD3, C2CD4A, C3, CALCOCO1, CALCRL, CALD1, CALM2, CAMK4, CAMLG, CARM1, CASP4, CAVIN1, CBLB, CBX4, CCDC186, CCDC82, CCDC88A, CCDC9, CCL24, CCL25, CCL4, CCL8, CCNE2, CCNF, CCNG2, CCNH, CCNL1, CCNL2, CCNYL1, CCSER1, CD200R1, CD274, CD40, CD48, CD74, CDADC1, CDC42SE1, CDCA8, CDIP1, CDK14, CDK8, CDKN1A, CDKN1B, CDNF, CEBPZ, CEP44, CEP57, CERS6, CERT1, CFAP20, CFP, CHD9, CHERP, CHKA, CHMP2B, CHRNA9, CHTOP, CIPC, CKAP2L, CLASRP, CLCN5, CLCN6, CLEC4D, CLIC2, CLIP2, CLK1, CLK2, CLK3, CLK4, CLN3, CLOCK, CLTB, CMTM6, CNOT7, CNOT9, CNTRL, COLEC12, COMMD3, COPZ1, CPEB2, CPEB4, CPSF7, CREB1, CREBRF, CRTAP, CRY1, CRY2, CSRNP1, CSRNP2, CTU2, CUL1, CWC25, CXCL10, CXCL16, CXCL8, CYB5D1, CYLD, CYP1B1, CYP27B1, CYP2U1, CYRIA, CYSTM1, CYTH1, DAAM1, DAPK3, DAPP1, DBF4, DCAF1, DCAF11, DCLK1, DCP2, DDIT3, DDIT4, DDX31, DDX39A, DDX3X, DDX5, DDX6, DEK, DEMA1, DENND4A, DENND5A, DEPDC7, DHFR, DIAPH2, DIPK2A, DKC1, DMTF1, DMXL2, DNAH7, DNAH8, DNAI3, DNAJB4, DNTTIP1, DOP1B, DPYD, DRC12, DUOXA1, DUOXA2, DZIP1L, EAPP, ECD, ECI2, EDEM3, EDN1, EEIG2, EFHD2, EFNB1, EFNB2, EGLN1, EGR1, EGR2, EHBP1L1, EIF1AD, EIF1AX, EIF1B, EIF2B2, EIF2S3B, EIF4A2, EIF4EBP2, EIF4ENIF1, EIF4H, EIF5B, ELL, ELOA, ELP5, EMG1, ENG, ENPP4, ERBIN, ERCC8, ERO1A, ESF1, ETS2, EZH2, F3, FABP3, FAM111A, FAM222B, FBRS, FBRSL1, FBXL15, FBXL3, FBXO42, FBXO45, FBXW7, FCAR, FCHO1, FCHSD2, FHAD1, FHIP2A, FILIP1L, FN1, FNBP1, FNBP4, FNIP1, FOS, FOSB, FRG1, FTSJ1, FUBP1, FUNDC1, FYTTD1, GABARAPL2, GABBR1, GABPB1, GADD45A, GADD45B, GADD45G, GARIN1A, GART, GATAD2B, GBA2, GCK, GDE1, GDI2, GFRA3, GGNBP2, GID8, GIGYF1, GIMAP1, GJA1, GLB1, GLRX, GLS, GM2A, GMNN, GNB5, GNG12, GNG2, GNL1, GNL2, GOLPH3L, GPANK1, GPATCH2L, GPATCH3, GPBP1, GPD1, GPHN, GPN2, GPR137C, GPR19, GPR35, GPR84, GPR85, GSN, GTF2A1, GTF2H1, GTF3C3, GTPBP1, GYS1, HACD4, HAT1, HCAR2, HEBP1, HERC4, HEXIM1, HEXIM2, HHIP, HILPDA, HIRA, HIVEP2, HK3, HLA-C, HLA-DQA2, HLA-DRA, HLA-DRB5, HLA-G, HMGN2, HMOX2, HNRNPD, HNRNPDL, HNRNPH3, HS2ST1, HS3ST6, HSF4, ICAM1, ICAM4, ID2, IER2, IER3, IFNAR1, IFNGR1, IFNLR1, IGF2BP3, IGF2R, IGFBP7, IGSF6, IL23R, IL27, IL2RG, IL6ST, ILRUN, ING2, ING3, INPP4B, INSIG2, INTS2, INTS6, INTU, IRF1, IRF8, ISOC1, ISYNA1, ITGAL, ITIH5, ITPKC, JADE1, JAG1, JMJD1C, JOSD1, KANSL2, KCTD10, KCTD6, KDM6A, KHDRBS1, KHSRP, KIN, KLF10, KLF11, KLF5, KLF6, KLHL24, KLHL6, KMO, KMT5C, KPNA3, LAIR1, LAMP2, LAMTOR3, LAMTOR4, LAPTM4A, LARP1B, LARP4, LARP7, LAT, LCA5, LDHA, LEKR1, LEMD3, LGALS3, LGALS8, LILRA5, LIMA1, LIMK1, LIN37, LIN54, LIPE, LITAF, LMNB1, LNX2, LPAR6, LPIN1, LPXN, LRCH1, LRRK2, LTA4H, LUC7L3, LYSET, LYSMD3, LYZ, MADD, MAFF, MALT1, MAN1A1, MAP1LC3A, MAP3K8, MAPKAPK2, MARCHF3, MBD5, MBNL3, MBTD1, MCL1, MCM10, MCOLN3, MECP2, MED1, MED12, MED20, MED23, MED26, MEF2D, MEPCE, METTL21A, MEX3C, MFSD1, MFSD11, MFSD2A, MGME1, MIGA1, MLKL, MNT, MOB4, MOCOS, MOCS1, MOSPD1, MOSPD2, MRC2, MRPL35, MRPS12, MRPS17, MRRF, MSH4, MSMB, MT-ND4L, MT3, MTA2, MTRF1L, MXD3, MYD88, MYLIP, MYNN, MYO1C, MYO5A, NAA50, NAAA, NAB1, NAB2, NABP1, NADK, NAPA, NAT9, NCAPD2, NCF1, NCK1, NCOA1, NCOA3, NCOA4, NDUFA6, NDUFAF2, NDUFAF5, NDUFAF7, NDUFS4, NECAP1, NECAP2, NECTIN2, NEK1, NELFE, NEU1, NEXN, NFE2L1, NFE2L2, NFE2L3, NFKB2, NFKBIB, NFKBID, NFKBIE, NFKBIZ, NGDN, NHLRC3, NIN, NINJ1, NKAPD1, NKRF, NLRC5, NLRP12, NMRAL1, NOD2, NPTN, NR4A1, NR4A3, NRBF2, NSRP1, NT5C3A, NUFIP2, NUP153, NUP50, NUP98, NUPR1, NVL, NXF1, NXN, OCSTAMP, ODC1, OGFRL1, OPHN1, ORC4, OSBPL9, OSTM1, OTUD4, OXSR1, P2RY14, P4HA1, PABPN1, PADI2, PAK1, PAN2, PATL1, PCF11, PCK2, PDCD1LG2, PDCD7, PDE4D, PDK1, PDRG1, PER1, PF4, PFKFB3, PFKP, PGRMC1, PHACTR1, PHAX, PHF13, PHF23, PHF5A, PHF6, PHTF1, PHYH, PIGN, PIK3R1, PIK3R6, PIM2, PIM3, PIP4P1, PIP5K1A, PIP5K1C, PISD, PITPNA, PITPNB, PKIA, PKIB, PLD3, PLEKHA2, PLEKHH1, PLEKHM1, PLK2, PLPP1, PLXND1, PM20D2, PNP, PNRC1, POGZ, POLA2, POLH, POLR1H, POLR2K, PON1, PPA1, PPARG, PPBP, PPCS, PPFIA1, PPIF, PPIG, PPIL2, PPIL3, PPM1B, PPM1D, PPP1CC, PPP1R10, PPP1R13L, PPP1R15A, PPP1R15B, PPP2R2A, PPP3CA, PPP4C, PRDM1, PRKAB2, PROSER1, PRP4K, PRPF38B, PRR14, PSMB9, PSME3, PSTPIP2, PTBP1, PTGER4, PTGES3L, PTGS2, PTP4A1, PTPN1, PTPN2, PTPRE, PTPRK, PWWP2A, PXDC1, QKI, QTRT2, RAB10, RAB14, RAB1A, RAB21, RAB32, RAB4A, RAB5A, RAB9A, RALA, RALGAPA1, RANBP6, RAP2B, RAPGEF6, RASAL2, RASGRP3, RASGRP4, RASL10B, RASSF1, RASSF5, RB1CC1, RBBP6, RBM12B, RBM18, RBM23, RBM25, RBM26, RBM39, RBM4, RBMXL1, RBPJ, RBSN, RC3H2, RCC2, RDH10, REC8, REEP3, REEP5, REL, RELA, RELB, RELCH, REXO5, RFFL, RFTN1, RFTN2, RFWD3, RFX1, RFX5, RGL1, RGL2, RGS10, RGS12, RGS16, RGS4, RHBDD2, RHOH, RIC1, RICTOR, RIMOC1, RLF, RLIM, RND3, RNF122, RNF123, RNF185, RNFT1, RNMT, RNPC3, ROGDI, RPRD1A, RPS29, RPUSD4, RRAD, RRAGC, RSBN1, RSPRY1, RSRC2, RSRP1, RUNDC1, RWDD4, RYBP, S100A13, S1PR2, SAA2, SAFB2, SAG, SAMD8, SAP30, SAR1A, SAR1B, SARNP, SART1, SAT1, SAV1, SAXO6, SBDS, SCD, SCG3, SDHB, SEC23B, SEC63, SECISBP2L, SEMA7A, SEPTIN5, SERPING1, SERTAD2, SESN3, SETD1B, SETDB2, SF3B1, SFI1, SGK1, SH3BGRL, SH3BGRL2, SH3GLB2, SHC1, SHISA9, SHQ1, SIN3A, SIRT1, SKIL, SLAMF6, SLAMF7, SLAMF8, SLC16A10, SLC16A14, SLC16A6, SLC19A2, SLC1A3, SLC20A1, SLC22A5, SLC25A10, SLC2A1, SLC2A13, SLC2A3, SLC31A1, SLC31A2, SLC35A2, SLC35B2, SLC35D1, SLC38A2, SLC3A1, SLC43A2, SLC46A2, SLC6A6, SLC6A9, SLC9A1, SLFN11, SMAD7, SMC4, SMG7, SMURF1, SNAP23, SNAP29, SNAPC1, SNIP1, SNU13, SNX10, SNX12, SNX25, SOD2, SON, SP3, SPAST, SPATS2, SPTLC1, SPTSSA, SRA1, SREK1, SRGN, SRRM2, SRSF1, SRSF10, SRSF11, SRSF3, SRSF7, SS18, ST14, STAG2, STARD6, STAT2, STAT3, STAT5A, STK17B, STK3, STOM, STX11, STX4, STYX, SUB1, SUPT4H1, SUZ12, SYNCRIP, TAF13, TAGAP, TANK, TAP1, TAPT1, TARDBP, TASL, TBC1D12, TBC1D15, TBC1D20, TBC1D7, TBCC, TEC, TESK2, TET3, TEX14, TFEB, TFIP11, TGDS, TGIF2, TGM2, THBS2, TIA1, TIAL1, TIMMDC1, TIPARP, TM2D3, TMEM107, TMEM120B, TMEM126A, TMEM131L, TMEM150B, TMEM184C, TMEM35B, TMEM50B, TMEM86A, TMEM88, TMEM92, TMPPE, TNF, TNFAIP6, TNFRSF10A, TNFSF9, TNNI2, TNS1, TOLLIP, TOMM40L, TOP1, TOP2B, TOPORS, TOR1AIP2, TPMT, TPT1, TRA2A, TRA2B, TRAF4, TRAM2, TRAP1, TRAPPC14, TRAPPC4, TRIM13, TRIM34, TRIM36, TRIP10, TRIP11, TRPM7, TRPS1, TSNAX, TSPAN31, TSPAN4, TTC4, TTI2, TTYH1, TUBB4B, TUT1, TXK, TXNDC9, TYK2, U2AF2, UAP1, UBA1, UBAP2, UBE2A, UBE2J2, UBE2N, UBL3, UBN1, UBR7, UBTD1, UBXN6, UGDH, UIMC1, UPF2, UPF3B, UPP1, USP20, USP32, USP33, USP37, USP38, USP49, USP9X, UVRAG, VCAM1, VEGFA, VEZF1, VPS13A, VPS18, VPS26C, VPS72, WBP1L, WBP4, WDFY1, WDR43, WDR53, WDR74, WFS1, WSB1, WSB2, XDH, XPO1, XPO6, YIPF4, YTHDC1, YTHDF3, YY1, ZBTB1, ZBTB10, ZBTB11, ZBTB2, ZBTB25, ZBTB33, ZBTB6, ZC3H12C, ZC3H13, ZCCHC8, ZCRB1, ZDHHC14, ZDHHC8, ZEB2, ZFP2, ZFP36, ZFP36L2, ZFX, ZHX2, ZMIZ2, ZMYM1, ZMYM5, ZMYND15, ZNF189, ZNF207, ZNF217, ZNF335, ZNF408, ZNF473, ZNF513, ZNF516, ZNF687, ZNF804A, ZNF81, ZNF830, ZRANB2, ZSWIM4, ZSWIM8, ZZEF1

Column: 12864_2026_13146_MOESM10_ESM.xlsx-Inf_severe_high-Gene_Name; 12864_2026_13146_MOESM10_ESM.xlsx-Inf_severe_high-Symbol
Genes (1365): A2M, AARS1, ABCA1, ABCF2, ABHD17B, ABHD17C, ABHD2, ABHD3, ABL2, ACAA2, ACACA, ACADL, ACADVL, ACKR4, ACSL3, ACSL5, ACTN1, ACVR1, ADAM10, ADAM28, ADAM9, ADD3, ADGRL2, ADH5, ADNP2, ADORA2B, ADPGK, ADSS2, AFAP1, AFDN, AFG2A, AGA, AGAP1, AGFG1, AHCTF1, AHSA1, AIRE, AKAP7, AKT1, ALAS1, ALDH2, ALDH9A1, ALG9, ALOX5, ALOX5AP, ANAPC1, ANAPC13, ANAPC16, ANKRD22, ANKRD28, ANKRD44, ANKRD46, ANKS1A, ANO10, ANO6, ANTKMT, ANXA1, ANXA2, AP1G1, AP1G2, AP2A1, APBB1IP, APPL1, APRT, AQP3, ARFGAP3, ARFGEF2, ARHGAP10, ARHGAP17, ARHGAP22, ARHGAP26, ARHGAP31, ARHGDIB, ARID5A, ARIH2, ARL6IP5, ASAP1, ASL, ASNSD1, ASPH, ASRGL1, ATF2, ATOX1, ATP11A, ATP11B, ATP13A3, ATP1A1, ATP1B1, ATP2B4, ATP5F1B, ATP5IF1, ATP6V0B, ATP6V1B2, ATP9B, ATRAID, ATRN, ATXN10, ATXN7L1, AUH, AUP1, AURKAIP1, B3GAT3, BACC1, BAG3, BANF1, BANK1, BAZ2A, BCAP31, BCAR3, BCAS3, BCKDK, BCL2L14, BICD2, BKGD, BLNK, BLOC1S1, BLTP3B, BLZF1, BMAL1, BMPR2, BMS1, BRD9, BSDC1, BTAF1, C12orf43, C16orf54, C1QA, C1QBP, C2CD5, C3orf38, C5AR1, C5orf15, C5orf34, C6orf120, C8orf76, C9orf152, C9orf40, CACYBP, CADM1, CADPS2, CALR, CANX, CAPN2, CAPZA1, CARMIL1, CARS2, CASP8, CASS4, CAST, CAT, CBFA2T2, CBFB, CCDC107, CCDC117, CCDC124, CCDC126, CCDC50, CCL14, CCL23, CCNG1, CCSAP, CCT2, CCT3, CCT5, CCT6A, CCT7, CD14, CD163, CD24, CD2BP2, CD44, CD55, CD59, CD68, CD81, CDA, CDC123, CDC26, CDC50A, CDK19, CDK2AP1, CDK2AP2, CDK6, CDKAL1, CDKN2AIP, CDYL, CECR2, CEMIP, CEMIP2, CENPP, CENPX, CEP85L, CERS5, CETN2, CETN3, CGAS, CHCHD10, CHCHD4, CHCHD6, CHD4, CHD8, CHFR, CHID1, CHLSN, CHMP6, CHP1, CHPT1, CHST15, CHURC1, CIAO1, CISD1, CLEC11A, CLIP1, CLIP4, CLPP, CMAS, CMIP, CMPK2, CNIH1, CNN2, CNOT8, CNPY2, COA3, COA5, COL19A1, COPB1, COPB2, COPG1, CORO1A, COTL1, COX11, COX7A2, CPM, CPNE3, CPNE8, CR2, CRACDL, CRAT, CREB5, CREG1, CRELD2, CRIP1, CRLS1, CSF1, CSF2, CSF2RA, CSF3, CSF3R, CSRP2, CST3, CTBP2, CTNNBL1, CTSH, CTSZ, CUL2, CUTA, CWC27, CYB561D2, CYB5R1, CYC1, CYP7A1, CYRIB, CYTIP, DAB2, DAP, DAPK1, DARS1, DCAF10, DCAF6, DCTN1, DCTN3, DCTN6, DCXR, DDA1, DDOST, DDRGK1, DDX1, DDX21, DDX54, DDX56, DEAF1, DEGS1, DENND4C, DERA, DERL2, DERL3, DESI1, DESI2, DGAT1, DGCR6, DGKH, DHDDS, DHPS, DHRS11, DHRS4, DHX16, DHX58, DHX8, DICER1, DIPK1A, DIS3, DISP1, DLD, DMD, DNAAF9, DNAJB1, DNAJB11, DNAJC2, DNAJC3, DNAJC5, DNASE1L1, DNM1L, DNTTIP2, DOCK1, DOCK11, DOCK2, DOCK8, DOK6, DOT1L, DPM1, DPM3, DRAP1, DUS1L, DUSP4, DUSP5, DYNLT1, EBNA1BP2, ECHS1, ECPAS, EDEM2, EEA1, EEF2K, EEFSEC, EFTUD2, EGFR, EHD4, EI24, EIF1AY, EIF2A, EIF2AK3, EIF2AK4, EIF2S3, EIF3B, EIF3C, EIF4E2, ELOC, ELOVL5, ELOVL7, EMC10, EMC4, EMILIN2, EML5, EMP1, EMP3, ENTPD1, ENTPD7, EPB41, EPB41L3, EPCAM, EPS8, EPSTI1, ERAP1, ERCC6L2, ERGIC2, ERGIC3, ERH, ERI1, ERP29, ERRFI1, ESYT2, ETFA, ETNK1, ETV6, EVI5, EXOC1, EXOC2, EXOC3, EXOC6B, EXOSC4, EXOSC5, EXT1, EXTL3, EZR, F11R, F8, FABP5, FAF1, FAH, FAM114A2, FAM135A, FAM13A, FAM177A1, FAM219A, FAM3A, FAM3D, FAM43A, FARS2, FARSA, FARSB, FCGR1A, FCGRT, FCN1, FCN2, FES, FGD2, FGFRL1, FGGY, FGL2, FHIT, FHL1, FICD, FJX1, FKBP2, FKBP3, FKBP5, FLI1, FLII, FLNA, FMN1, FNBP1L, FNTA, FOSL1, FOXN3, FOXO1, FRMD3, FRMD4A, FRS2, FSD1L, FTO, FURIN, FYN, FYRD1, G2E3, G6PD, GAA, GAB2, GABPA, GADD45GIP1, GALNT10, GALNT11, GALNT6, GALT, GAPVD1, GAR1, GARS1, GAS2L1, GBA1, GCLM, GCNT2, GFPT1, GFUS, GGH, GIT2, GK, GK5, GLI4, GLIS1, GLIS3, GLRX2, GMDS, GNA11, GNAQ, GNG11, GOLGA7, GOLM1, GOT2, GPAT4, GPATCH2, GPATCH4, GPHRA, GPR107, GPR108, GPR137B, GPR160, GPR171, GPR34, GPR39, GPRC5A, GPX4, GRB10, GRINA, GRIPAP1, GRK5, GRK6, GRN, GRPEL2, GSDMD, GSR, GSTK1, GSTO1, GSTP1, GTF2E2, GUCD1, GYG1, H2AZ2, H6PD, HACD3, HADH, HAVCR2, HAX1, HCLS1, HDAC2, HEATR5A, HECA, HERC1, HERC2, HERC5, HERC6, HERPUD2, HEXA, HIPK2, HIPK3, HIVEP1, HLTF, HMGA1, HP1BP3, HSD17B4, HSF1, HSP90AA1, HSP90AB1, HSP90B1, HSPA1B, HSPA4, HSPA5, HSPA6, HSPB1, HSPD1, HSPE1, HSPH1, HTRA2, HYCC1, HYI, HYOU1, IAH1, IARS1, ICOSLG, IDH2, IDH3A, IDH3G, IER3IP1, IFI30, IFI44, IFI6, IFIT1, IFIT2, IFIT3, IFRD2, IFT88, IGFBP3, IK, IKZF2, IL18BP, IL1RAP, IL6R, ILF2, IMMP2L, IMPA2, INF2, INIP, INTS4, IPO5, IQGAP1, IQSEC1, IRF7, ISCU, ISG15, ITFG1, ITGA5, ITGAV, ITGB1, ITIH3, ITPK1, IVNS1ABP, JARID2, JDP2, JUP, KATNA1, KBTBD6, KCNAB2, KCNIP1, KCTD20, KDM1A, KDM4A, KDM7A, KGD4, KHK, KIAA0319L, KIAA0930, KIAA2013, KIF13B, KIF16B, KIF1B, KIF21B, KIF2A, KLC1, KLF2, KLF8, KLF9, KLHL21, KLHL29, KLHL36, KRTCAP2, LAMB1, LAMP1, LAP3, LAPTM4B, LARP4B, LARS1, LAS1L, LBR, LCMT1, LCN2, LCP1, LDLRAD3, LEMD2, LENG8, LETM1, LGALS3BP, LGALS9, LGALSL, LMAN1, LMAN2, LMBR1, LMBRD1, LNPK, LONP2, LPAR1, LPGAT1, LPIN2, LPP, LRCH3, LRPPRC, LRRC31, LRRC8C, LRRFIP1, LRRFIP2, LSAMP, LSM10, LSM3, LSM4, LSM6, LSM8, LSS, LTV1, MAD1L1, MAK16, MAN2B1, MANBA, MANF, MAP2K4, MAP2K7, MAP3K20, MAP3K5, MAP4K3, MAP4K4, MAPK1, MAPK7, MAPKAP1, MAPKAPK3, MAPRE2, MARCHF2, MARCHF5, MARCKS, MAT2B, MBD2, MBP, MCCC2, MCEMP1, MCFD2, MCRIP1, MDFIC, MED14, MED15, MESD, METRNL, METTL8, MFHAS1, MGAT5, MGMT, MIB2, MICOS13, MICU2, MIEN1, MIS12, MLLT10, MLLT11, MLXIP, MNAT1, MOB3A, MPHOSPH6, MRGBP, MRPL11, MRPL20, MRPL24, MRPL36, MRPL37, MRPL41, MRPL55, MRPL57, MRPS15, MRPS21, MRPS26, MRPS28, MRPS30, MRPS31, MRPS5, MRTFB, MSN, MSR1, MSRA, MT-CYB, MT-ND1, MT-ND2, MT-ND6, MTCH2, MTF1, MTFR1, MTOR, MTPN, MTSS1, MTX2, MVP, MX1, MX2, MYL12A, MYO10, MYO1E, MYO1F, MYO1G, MYO9B, MYOF, NAA20, NAA60, NANS, NAV1, NAV3, NAXE, NBN, NCBP2, NCK2, NCLN, NCOA2, NCOA5, NCOR2, NDUFA10, NDUFA11, NDUFA13, NDUFA5, NDUFA7, NDUFB1, NDUFB10, NDUFB7, NDUFB8, NDUFC1, NDUFC2, NDUFS2, NDUFS8, NDUFV2, NDUFV3, NEDD8, NEDD9, NEK7, NEK9, NENF, NFIA, NFIL3, NHSL1, NIBAN1, NIBAN2, NIPA2, NKAP, NKIRAS1, NLK, NME6, NOB1, NOC2L, NOCT, NOL9, NOLC1, NOP14, NOTCH2, NPEPPS, NPL, NPM3, NR1H2, NRF1, NRP1, NRP2, NSA2, NSD1, NSUN4, NT5C2, NT5DC2, NTAN1, NTN1, NTN4, NTRK2, NUCB2, NUCLEOLIN, NUDC, NUDCD2, NUDT3, NUDT9, NUMB, NUP107, NUP214, NUP93, NUS1, NUTF2, NXT2, NYAP2, OAT, OGFOD3, OLA1, OLFM1, OSBPL3, OSM, OXA1L, P2RY1, P2RY11, PAGR1, PALS1, PARL, PARM1, PARN, PARPBP, PAWR, PBRM1, PCBD1, PCCA, PCGF5, PCNX1, PDCD5, PDE8A, PDIA3, PDIA4, PDIA6, PDK3, PDLIM7, PDXDC1, PDXK, PDZD11, PEA15, PEBP1, PELO, PET100, PEX11A, PEX16, PFKFB4, PGD, PGGT1B, PHACTR4, PHB1, PHC2, PHF2, PHF20L1, PHKB, PHTF2, PI4K2B, PICALM, PIGT, PIK3AP1, PIK3C3, PIK3CA, PIK3CB, PIKFYVE, PILRA, PINK1, PINX1, PIP4K2A, PITPNC1, PJA2, PKN1, PKN2, PLAA, PLAC9, PLAUR, PLD1, PLD4, PLEC, PLEKHG6, PLEKHM3, PLIN2, PLP2, PLPP3, PLXDC2, PLXNA1, PLXNA2, PMM2, PNPLA6, PNPT1, POLDIP3, POLR2B, POLR2F, POLR2I, POLR3D, POLR3E, PON2, PPIB, PPIC, PPM1J, PPP1R12B, PPP1R13B, PPP1R14B, PPP1R8, PPP3CC, PRADC1, PRDX4, PRDX5, PRELID1, PREP, PRKCB, PRKCE, PRKX, PRMT3, PRMT7, PRMT9, PRNP, PRORP, PRPF19, PRPF6, PRR14L, PRRG4, PSENEN, PSMA3, PSMA4, PSMB7, PSMC5, PSMD1, PSMD2, PSMD3, PSMD5, PSMD6, PSMD9, PTAFR, PTAR1, PTK2, PTK2B, PTPRA, PTRH2, PVR, PYURF, QDPR, RAB31, RAB5C, RAB7B, RABEP1, RABL6, RAC3, RAD51B, RAD54L2, RANBP1, RANBP17, RAP1GAP, RAP1GDS1, RAP2A, RAPGEF2, RASA2, RASGRP1, RASSF2, RASSF3, RASSF8, RBKS, RBM17, RBM6, RBMS1, RCN2, RCOR1, RDH16, REEP1, REEP4, RFX2, RHBDF2, RHEB, RHOF, RIC8B, RIN2, RMDN1, RNASEH2C, RNF130, RNF139, RNF149, RNF213, RNF216, RNF41, RNF7, RNH1, RNPEP, RNPEPL1, RNPS1, ROPN1L, RPA2, RPAP3, RPIA, RPN1, RPN2, RPS27L, RPS6KA5, RRAS, RRBP1, RSAD2, RSU1, RTCB, RTN4, RUNX1, RUVBL1, RYK, S100A10, S100A2, S100A6, SAMTOR, SARAF, SARS1, SCAMP1, SCAND1, SCARB2, SCCPDH, SCFD1, SCPEP1, SDF2L1, SDHAF1, SEC11C, SEC13, SEC24B, SEC24D, SEC31A, SEC62, SEL1L, SELENON, SELENOO, SELENOS, SEM1, SEMA3C, SEPTIN10, SEPTIN6, SEPTIN7, SERGEF, SERINC5, SERPINB6, SERPINB8, SERTAD1, SESN2, SESTD1, SETX, SF3B2, SF3B4, SGMS2, SHISA5, SHKBP1, SHMT2, SHTN1, SIK1, SIK2, SIL1, SIPA1L3, SIRPB1, SLA, SLC10A3, SLC10A7, SLC11A1, SLC15A3, SLC15A4, SLC25A13, SLC25A24, SLC25A28, SLC25A30, SLC25A4, SLC26A6, SLC27A4, SLC30A5, SLC35B1, SLC35F6, SLC39A11, SLC39A14, SLC39A7, SLC41A2, SLC44A2, SLC49A3, SLC49A4, SLC4A7, SLC5A3, SLC71A2, SLC7A11, SLC7A6, SLC8A1, SLC8B1, SLCO2B1, SMAD3, SMAGP, SMARCB1, SMC1A, SMC5, SMC6, SMG1, SMIM29, SMOX, SMPDL3A, SMPDL3B, SMURF2, SMYD3, SND1, SNF8, SNRNP200, SNRPD3, SNRPE, SNTB2, SNX24, SNX8, SNX9, SOAT1, SOD1, SORD, SP140, SPAG7, SPAG8, SPATS2L, SPCS1, SPCS2, SPCS3, SPIDR, SPINT2, SPPL2A, SQOR, SRGAP2, SRM, SRP14, SRP72, SRP9, SRPRB, SRXN1, SSBP3, SSR3, ST3GAL3, STAB1, STARD4, STK10, STK17A, STK25, STK38, STK38L, STT3A, STX10, STX3, STX6, STX8, STXBP2, SUCLG1, SUCLG2, SUDS3, SUMF2, SURF2, SVIL, SWT1, SYNRG, TAF3, TAF6, TAF7, TAFAZZIN, TAGLN2, TAX1BP3, TBC1D1, TBC1D10A, TBC1D22A, TBC1D5, TBC1D8, TBCA, TBCE, TBK1, TCEA1, TCN1, TCN2, TCP1, TCP11, TDRD3, TDRD9, TENT4B, TET1, TEX2, TEX264, TFG, TFPI2, TG, TGFA, TGFB1, TGFBR3, TGFBRAP1, THAP7, THBD, THBS1, THOC5, THOC7, TIAM1, TIMCC, TIMM17A, TIMM50, TIMM8A, TIMP1, TIMP2, TIPRL, TJP2, TLCD2, TLK1, TLN1, TLNRD1, TM2D1, TM4SF19, TM9SF3, TMCC1, TMED10, TMED3, TMED5, TMEM131, TMEM205, TMEM39A, TMEM52, TMEM59, TMEM71, TMEM9B, TMT1A, TMTC3, TMX4, TNFAIP8, TNFRSF1B, TNFSF13, TNFSF13B, TOMM22, TOMM70, TPM4, TPPP3, TPR, TPRA1, TPRG1L, TPST1, TRAF3IP2, TRANK1, TRAPPC9, TRIM25, TRIM44, TRMT112, TSPAN13, TSPAN2, TSPAN3, TTC17, TTC28, TTC3, TTC7A, TTC7B, TTLL12, TTLL5, TUBA1A, TUBA1C, TUBB2A, TUFT1, TUT7, TXN, TXNDC11, TXNDC17, TXNRD1, TXNRD3, TYW1, UBAC1, UBALD2, UBE2E3, UBE2M, UBE2W, UBE4A, UBFD1, UBL4A, UBR2, UBR3, UBXN4, UCHL3, UCHL5, UCKL1, UFC1, UGGT1, UHRF2, UMPS, UNC13B, UNC93A, UQCC2, UQCC3, UQCR11, UQCRC1, UQCRC2, URI1, USO1, USP1, USP14, USP24, USP25, USP40, USP47, USP48, USP53, UST, UTP3, UTRN, UTY, UXS1, UXT, VARS1, VCL, VCP, VDR, VEZT, VKORC1, VLDLR, VPS13C, VPS13D, VPS16, VPS28, VPS35, VPS36, VPS50, VPS8, VRK2, VSIG4, VTA1, VTI1A, VWA5A, WAS, WASF2, WDFY2, WDFY3, WDR5, WDR55, WDR70, WNT5B, WWC3, WWOX, WWP1, WWP2, XAF1, XBP1, XKR8, XRCC5, XTBD1, YBX2, YIF1A, YPEL3, YWHAH, YWHAQ, YWHAZ, ZC3HAV1, ZCCHC2, ZCCHC9, ZDHHC18, ZDHHC20, ZFAND2A, ZFC3H1, ZFY, ZMYM4, ZMYND8, ZNF106, ZNF274, ZNF280D, ZNF410, ZNF618, ZNF644, ZNF697, ZNF783, ZNFX1, ZNHIT6, ZSWIM6
